Paper: PMC9345713
Gene lists read by software from the paper's tables and supplementary files (Rummagene). Names were converted to human gene symbols, whatever the organism studied; row order is not kept.

Column: BMRI2022-9265088.nxml--ARGgene
Caption: have a coexpression relationship with autophagy-related DEmRNAs (|r| > 0.3 and P < 0.001; **Table 1**)  Autophagy-related mRNAs (ARGmRNAs) and lncRNAs using correlation analysisBIRC5ITPR1PRKAB1GABARAPL1PINK1
Genes (5): BIRC5 GABARAPL1 ITPR1 PINK1 PRKAB1
